Paper: PMC5706548
Gene lists read by software from the paper's tables and supplementary files (Rummagene). Names were converted to human gene symbols, whatever the organism studied; row order is not kept.

Column: v1.xml-Table_1-Genes
Genes (14): DPYD, VKORC1, HLA-B, CYP2D6, CFTR, IFNL3, SLCO1B1, CYP2C19, UGT1A1, TPMT, CYP3A5, CYP4F2, G6PD, CYP2C9
